Paper: PMC6992697
Source: Rummagene, which extracts columns of genes from supplementary tables. Genes are given as human symbols even where the study used another organism, and not in the table's order.

Column: 41467_2019_14137_MOESM5_ESM.xlsx-T1_genes-Unnamed_2
Caption: genes, above an arbitrarily set cut-off. As shown in Fig. 1e and Supplementary Fig. **2**  Supplementary Data 2
Genes (1022): ATP5F1A H4C16 CRTC2 MRPL42 NNT COX6A1 NEDD1 MRPL35 ATG2B NUP50 CD160 ATAD2 NSMCE1 ANAPC5 METTL3 PRKRA RCC2 RBCK1 ATP5F1C ZNF593 ATM MAPKAP1 PPP3CC DCTN5 SMCHD1 RBBP5 CCN2 CASP10 MKNK1 POLD2 RNF4 RNF40 PSMA5 RAB7A UBE2M TOP3B DNAAF2 PSME4 FBXO2 EED ACAD8 H2AC21 NDUFS6 HAX1 CD3G AEBP2 PSMA1 EME1 POLR2I HENMT1 MLYCD VAV1 TUBG1 AIFM2 SS18L1 GIGYF2 PTCD1 PSMC5 SKP1 RFWD3 FYN ABCE1 NFKBIB BCOR SMC4 EIF4B KIF22 APPL1 COX7C DDX1 IGHMBP2 KLHL20 PC COX7A2 BCL2L1 ATP6V0B NSMCE2 CES2 HDAC3 ATP6V1C2 NSUN4 CHRAC1 CBLB H2AC7 KIR3DL1 MRPL44 HECTD3 HIGD1A PPP2R5E DPY30 NDUFA12 ZBTB32 MRPL9 DDX28 SKAP1 DDB2 NDUFV2 ARPC1B MRPS18C IFI6 RAD51D AXIN1 LMNB2 FAF1 UBA5 PSMB8 CLTA CNOT6L ASH1L PDK3 KDM4A PSMD14 PDCD1 XPA PDP1 PSMD2 ERCC3 AIFM1 DENND1B PARP2 UBR5 PSMD11 ASPM CLN8 CBX5 MOAP1 PSMB3 MDH1 MSL2 HLA-DPB1 CUL2 PRKCQ UQCRQ ELP4 CYBA FYB1 UBE2J2 KDM5C TBC1D5 IDH2 POLR2G NPLOC4 H2AC8 LIG1 RAD9A ACTR2 ARHGAP10 HCFC1 MCCC2 ATP5MC1 GRSF1 NPEPPS XRCC1 SUCLG1 TMOD3 IDH3G PMPCB ASCC3 NDUFA13 COPS5 MIS18A AGTPBP1 HELQ E2F4 CTSD UIMC1 KIR2DS1 PRDM4 DLAT EIF4G2 GLDC NDUFB5 BLOC1S2 UBE2H APEX1 NDUFS4 RHOA CHCHD1 NDUFA6 CDC25A SAMM50 BCAR1 SETX PSMD3 USP1 AAAS SETD6 COASY PRDM9 DNAJC19 PSMA2 SARS2 CENPN ITGB7 CNOT8 PDCD6IP DZIP3 MRPS7 COX17 CDK10 ZNF451 CDK2 CNOT9 MAD2L1 AURKAIP1 H2AZ1 CRNKL1 ACTR1A PTPRJ SIRT2 PCLAF SMC2 GSK3A EIF4E HARS1 AKAP1 GGCT CHD3 HLA-DMB UBE2C SNW1 WDR75 PPM1K CCNA2 TOP1MT MEN1 CYC1 MTRF1 CD8A NDUFS8 EIF2S1 KIF2A COX18 RAP1GAP2 UBR4 KDM5D MTCH2 AP1B1 PCNA NUP210 NFKB1 ELAC2 CELF1 SFPQ MRPL54 NDUFA9 CHD1L AP1S2 EVL TNKS2 ATG2A TADA2A CHMP3 SETD1A CD8B PSMC2 NDUFA7 UNG PIK3R2 TNRC6C CAMK2D PDHA1 SCMH1 CREB1 YEATS2 ETFA ATG4D TUBG2 SUCLA2 TAF5 FBXW11 PSMB7 CDCA5 DCLRE1C CDK6 PSMC1 TIMM23B PLRG1 TNKS AK3 TRIM32 ATP6V1H KIR3DL2 NDUFB7 H3C6 DCAF1 HJURP HTRA2 MUL1 ATG9A UBE2F STUB1 TADA2B DNMT1 SMAD3 UBE2Q1 COX5B TNRC6A GFER TFDP1 CDC73 USP47 NDUFS3 MDH2 MRPS5 SLC25A13 CENPM SMARCA2 MAPK1 KIF20A EPC1 SKIC8 EIF4A1 TRAF6 PSMD8 SDHD NDUFB4 PCM1 UBE2Q2 ZNF207 H4C1 SSNA1 NSL1 RAB6C TAF9 MRPS30 NDUFB9 LIN54 TMEM203 NCAPD2 CERT1 SUZ12 MRPS21 FADD NEIL1 MTRF1L SYNJ2BP MRPS16 IPO8 TYMS CS UBE2A H3C7 ATP6V1C1 PRKAA1 CKS1B ACADM EHMT1 EIF4G1 PCK2 PRF1 SLC16A3 BIRC5 ASB7 UFD1 HLA-DRA TAB2 NHEJ1 SPIN1 NUP205 UQCR10 SART3 MRPL36 PTPRC PSMD1 ISY1 HSPA4 CHCHD4 MTM1 ASCC2 JMJD6 NUSAP1 MRPL15 RBL1 ZNF189 ALKBH1 ALKBH7 DIMT1 UBE2E1 OXA1L ABHD10 XPO1 MPV17 TINF2 EP400 H1-5 PDSS1 HDAC6 PSMB5 ACSF3 FAN1 TNFRSF14 CNOT6 POLDIP2 KIF3B ASTE1 TIMM9 IVD ACIN1 PPP5C DGKZ CSK FBXW8 RBBP4 ING3 POLA2 SMC3 CDT1 REV1 PRDX3 MAPK9 CLIP1 INO80B MBD3 SEC13 MRPL27 MCM6 CD80 CNOT1 ITPR3 HEBP2 PHF2 KEAP1 GAR1 TIMM10 PSME2 UQCRC1 STAG2 PIK3CD SMARCE1 PSMA4 MFN2 UQCR11 CEP43 PSMD6 H4C13 CDC7 HLA-DRB3 ACAT1 PHLPP1 ITPR2 MRPS34 ATP5MF SELL HUS1 CCNE1 REV3L SLIRP RNF138 KIF5B CDC26 REC8 NUP85 EIF4A2 NDUFC2 MRPS18A FBXO44 MAD2L1BP MIS18BP1 NOD1 ERAP1 TSC2 WNT4 DNA2 CETN2 SMURF1 ATP5PB WDR45 USP21 NDUFAB1 CARS2 NDUFA11 AQR PTEN H3C1 NUP54 BRMS1L PAK2 RNF41 MRPL30 LYRM4 HLTF SFN RAB3A NAA60 H2AC14 H2AC16 TSFM MC1R ESPL1 EZH2 TRPV6 TAOK1 TENT4A ACAD9 SSBP1 SMARCC1 XPO5 RBX1 PUM1 FANCA SLC25A12 FDX1 GORASP1 CLASP1 EP300 GNL3 POLR2C MAP3K14 FBL CTSO ARID5B MBD2 PLCG1 ATP5MC2 HDAC5 ZNF304 BABAM1 DHFR NOL3 PSMD12 UCHL5 CTC1 PNPT1 MAGED1 MRPL19 CHMP2B MRPS11 CD3D H2AC6 MCM5 DCTN3 MAP3K4 RFC5 DNM2 NUP62 PKMYT1 PSMB1 PSMF1 PAX5 WIZ LRPPRC PDP2 LILRB5 KIN ASB2 BECN1 PRKACG TIMM23 BAG6 TXNRD2 H4C9 SP1 ATP5IF1 SKP2 ARPC1A XRCC5 ATP6V0A2 RFC3 ING1 GCDH USP19 SLF1 PPP2CB FBXO31 MRPS18B ACSF2 NR3C1 RFC4 ATP6V1A NDUFC1 BRD1 HERC2 UBE2D2 NAA50 MORF4L2 SETD3 ACOT9 P2RX7 FCGR3B BRD4 ATRIP PJA1 LONP1 CBX7 NDUFA2 CDC5L THOC3 ARPC5 H2BC12 TCF3 SEC61A2 THOC1 RRM1 CLPX ATXN7L3 MTHFS MRPL2 MTHFD2 MCM3 KAT2B PHF8 PRKCB PAX7 KLRC1 YARS2 NDUFV1 TMEM70 ASH2L FCGR3A TRNT1 WDR33 PHOX2B PPP2R5D CD247 PDPR DTYMK IKBKG NBN TRIB3 PSMB10 PHF13 DAPK2 SMARCD1 CDYL H3C4 TARBP2 PARP4 LILRB4 MED24 HELLS FAM13B ZNF268 CREBBP MRPS6 COX7B MRPL47 RAN RNF6 CHAF1B APTX PEX3 UBE2V2 PCCB NDUFA8 DCTN6 NDUFB11 FDXR UQCRFS1 NDUFS1 NDUFB3 PNPO TOP2A CDC16 UBE2J1 TMEM39A DCTN2 ABRAXAS2 BLMH PER1 EIF3A RICTOR EIF4G3 PMPCA MRPL58 LCK PPP2R5A SUOX PKN1 SMYD3 DLD POM121 UTP3 PAXIP1 ANAPC13 COXFA4 NUP107 UHRF1 MRPL51 DCTN1 KMT5A NUP93 RB1 MYH11 MRPL10 RANGAP1 P2RX5 CEP57 PPP1CC UCP2 PSMB2 MTFR1 NUP58 BCAT2 NDUFA10 GABPB1 MAPK8 PARK7 STK11 CASP3 CEP192 MTX1 RECQL4 VASP LARS2 TOMM20 SEC24B RNASEH2B PCNT EID1 TP63 FRAT1 BAK1 WASL PARP1 RAB11FIP4 TUFM OPA1 IDH3B CUL3 PRDX5 HAT1 RPS6KB1 H3C3 TOMM34 ELK4 REL ASB1 SUSD2 HAUS6 MAP3K7 TUBGCP5 E2F3 DHFR2 NUP35 MAP3K12 NOP10 ANP32E RIPK2 MBTD1 MRPL11 TUBB RAD21 MTOR MSH6 SNIP1 TPX2 RAP1A TFB1M MTHFD1L CENPO TAB3 EIF4EBP1 MCM7 KDM5B HIBADH KARS1 ARL2 RNF220 TUBB4A UBE2I PIK3CA THOC5 ORC5 RNF25 SPC24 CD28 OSM BTRC TNFRSF21 ATP6V0E2 NUP160 THOC2 BCKDHB CTLA4 CTNNB1 CTCF GADD45GIP1 CNOT7 CLTC TERF2IP XRCC3 GRAP2 YIPF1 IRAK1 ORC3 HAUS1 UBE2O DECR1 KIF3C CLSPN RAD23B IKBKB NCOA1 HARS2 AKAP8L ADD3 YME1L1 FASTKD2 MARS2 PIK3R4 DBT WEE1 PTCD3 NME6 NDC80 CA5B TADA3 SLC1A4 H3C10 RARS2 SLC25A46 TOPBP1 FBXO3 MRPL53 UBE2B MRPL48 UNC5A CHUK RAD50 MRPS14 NASP BAP1 PPA2 CCT6A ERI1 SDHA SPAG5 RNF34 CYBB TRAP1 LRIF1 TIMM8A MRPL39 CALM3 YWHAE CDKN1B GATAD2B CENPV CNOT10 ITGB1 CHAMP1 MDM2 CDC25B TAB1 ASCC1 TEP1 GTF3C4 BLOC1S1 WWP1 H4C5 MRPL45 TSC1 ZBTB1 COX4I1 PSMA3 PSMC3 PARP9 TTF1 TP53 MRPL37 CDCA8 MAP3K1 RPA3 NUP98 PSMB4 ORC2 H4C6 ASB8 LETM1 TSN PIH1D1 KIR2DL4 SDHC NHP2 AKT1 NDUFB6 NCOR1 ASB3 RTEL1 DR1 SND1 NUDT2 ULBP2 MALT1 LNPEP PDXP RCHY1 SAE1 MTG1 UBE2G2 EPC2 H3C2 RPRD1B PSMC6 ATP6V1G1 CEP41 SHC1 HADHB ACD H3C11 NDUFV3 DNAJA3 CBR4 ATP5PF ITGB2 DICER1 TP53BP1 COX7A2L FEN1 NRAS CNOT3 BIK BOD1 ARID2 S100A12 BARD1 KIF23 ORC1 CCNF BCCIP XRCC6 KAT8 THOC7 UBE2U THOC6 ATF5 NMT1 KIFAP3 MRPS35 RPS6KB2 KIFC1 SIRT1 PPP2CA POLE4 SH3GLB1 CD3E SMC6 MRPL33 RAE1 ZW10 USP22 LDHB AP2M1 TDP2 MCEE MRRF CDK4 ANAPC11 NDUFA5 SETDB1 ZFYVE19 MMAA TFDP2 MRPL24 UBN1 FPGS UBE3C UBE2G1 E2F2 INO80 APOO KIF11 UBE4A MGMT ATRX MBD4 H4C2 CHD9 TFAM ARPC4 H4C4 MLST8 TET3 CDC45 GOT2 AP2S1 MRPS23 TBL1Y NCBP2 L3MBTL2 NRF1 FANCG ATR SIRT3 MSL3 H4C15 LMNB1 CASP7 H2AC17 DLST H4C8 TRIM37 ELP3 PDE4D RINT1 BAZ1B TOP3A ASB4 TIMM44 COQ2 BABAM2 SLFN11 FBH1 SLC35C1 FECH SH2B1 NOL6 KMT5B MRPL38 TLK1 AP1M1 STIM1 MCM9 PRMT2 ANAPC16 NDUFB8 H3C12 PLK4 SDHB HSPA1L ACTL6A

Column: 41467_2019_14137_MOESM5_ESM.xlsx-T2_genes-Unnamed_2
Caption: genes, above an arbitrarily set cut-off. As shown in Fig. 1e and Supplementary Fig. **2**  Supplementary Data 2
Genes (462): ITGB1 PPP1CB CREB1 ACAD9 SEC24B TXNL1 AKR1B1 STUB1 UBE2D1 PRDX3 PSMC1 RFC2 H2AX ECI2 CRKL MAP3K1 CYP51A1 ACOT7 RNF220 PRKAA1 MAP3K7 CDC6 ELOVL6 PSME2 DCTN6 H4C13 FFAR2 MKNK1 CRTAM REL DUSP10 CUL2 ASB1 BTN3A1 PSMC2 UBE2E1 EP300 CREB3 RB1 SOAT1 GZMB LMNB2 CHUK ASB4 EIF2S3 EIF2S1 PSMB1 SKAP1 KLRK1 EOMES FOSL1 CCL4 DUSP7 PGD DLST PERP PSMA6 CSK QSOX2 PARP2 SIAH1 ICAM1 ARPC1B AKT2 SKP2 PAX2 ARPC3 GADD45A ANAPC11 CD28 ETFA NOD2 UBE2I PPP2R1B SIPA1 TAB2 ARPC2 TRA LDHA KLHL9 UBE2N KLRD1 PTPRJ TRADD PARK7 PTEN ACOT1 RAP1B CSNK1A1 ITK CDC16 PSMD1 PSMA5 ACADM UBE2Q1 TINF2 YES1 PPP2R5A BCL2L1 RRM1 POLA1 PSMD12 EIF2S2 SHC1 SMAD3 IL18RAP MAPK14 CDKN2A PSMD14 DAPK2 IDI1 BAD SEC61G EI24 FBP1 PGM2 ANAPC10 HACD2 SP3 GSK3A TFE3 PSMD5 ITGA4 RELA PSMC6 UBE2Q2 PSMB7 IKBKG CLTA MXD1 GCLC RPS6KB1 TOPBP1 HIF1A PSMD9 RELB PSMC5 LSS PPP5C IFNG PRIM2 RNF138 ULBP2 AP1S2 UBE2E3 PTGES2 PSMB4 CUL1 CCND3 MAPKAPK2 MAP3K8 TERF2 CXCR3 MAPK8 PSMA1 PAK1 ICAM3 PSMD2 RNF34 SESN2 TNKS RPA3 TNFRSF14 LMNA PRPS1L1 H4C12 E2F4 TGFB1 BNIP3 RAD50 RALA CALM1 PRDX4 PPP2CB RAD21 EIF2B5 CDC42 GZMA TGFBR2 UBE2G2 UCHL5 CTSK GRB2 CDKN1A MAP2K2 CD81 NFKB1 ZMAT3 ACTR1A CASP3 IGFBP3 PIK3R1 RRM2B HLA-DQB1 UBE2H UBE3A FBXO44 JUN SQLE PSMA2 PPP2CA ITPR2 SEC24C EIF4E PPP1R15A HECTD3 UBE2G1 TAB1 POLD1 CTSD SH3BGRL3 IL1RN CD247 TKT CASP7 FRAT2 VAV1 BTRC SIRT1 ACAD8 DCTN3 LYN PPM1D SEC61A1 CDC45 WSB1 ZAP70 KIF5B ARPC1A STRAP RNF4 HACD1 TLR3 SAP18 XPO1 ADA CLTC BTLA SPHK1 SLC16A1 SUCLG2 SOCS1 GLRX5 KEAP1 CDK6 HUS1 PRPS1 MAPKAPK5 PDK4 NR2F2 RPS6KB2 RAPGEF1 HSD17B12 CD226 SEC23A TERF1 E2F3 PSMA4 CD160 YY1 PCNA ARHGAP10 ORC3 SMG5 STAG1 ARG1 PPP1CA ABL1 DHCR7 CDC34 STK25 STK26 IRAK1 RCHY1 NFE2L2 SAP30 VASP H2AC19 RBCK1 H2BC12 HSPA2 WRN PDE4B PDIA4 ORC1 ELP1 SYNE1 ADAM8 PSMB3 PHLPP1 DCTN2 PIK3CG KAT2B TRIM37 DLD FBXW7 ACTR2 FBXO6 DYNLL1 CD3G STAT6 LMNB1 BCL10 AREG GLRX3 CEBPA SMC1A LRR1 STAT4 AKT1 ADHFE1 IL12RB1 STOML2 APC HMGCR ATM RHOA IL1RAP PLCG1 PSMA3 TXNDC15 RNF31 NCK1 PPP1R15B NR4A3 FASLG PIK3CA SERPINE1 PSMD8 UBE2V2 SETX CCL3 PSMD3 XRCC1 CTNNB1 MAGED1 PSMA7 SUCLG1 IVD MCL1 LIME1 TXNRD1 RAP1GAP2 PDIA6 APP PDK3 SDHB MIS18A ARPC5 TNFRSF1B SDHD RBL1 DCTN5 ORC2 KLRC1 TERF2IP KIF4A ALDOC PDHB TMX2 RIPK1 CES1 RAP1A PSMB6 PINX1 TMX1 ITGAV HCST SLC16A3 ACOT2 PJA1 UBE2L3 DHFR RNF6 TKTL1 MAPK1 NHP2 TNFSF14 ULBP3 UBA2 CD3D KDM6B GLRX2 TMX4 PRKACB DBI MAP2K4 ARNT PSMD11 PPIF KAT2A ACBD3 ICAM2 CCR2 COPS5 ORC4 RBX1 ANAPC7 CAMK2D FXN DKC1 IDH3B ACO2 TBX21 PECR RPIA RBBP7 MAP2K3 HLA-DRB4 RALGDS XRCC6 ATR ANXA1 CD274 FOXO3 CENPN PSMD7 TNF PDIA2 PSMC3 CALM2 TMX3 ASB3 FCGR3A PGLS BLMH H2AZ1 PSME1 GADD45B CASP10 CTSS PDHA1 VCAM1 CDC25A PSEN1 TXNDC12 PPP1CC REC8 APEX1 DUSP1 RBBP8 PRKCB RSF1 SMAD7 RNF25 KPNA4 RAC1 RNF123 TAB3 PRMT5 PDE4D PPP3CA XCL1 RILP DUSP6 CCNE1 NNT IL7 ACBD5 SDHC PDP2 MAP3K5

Column: 41467_2019_14137_MOESM4_ESM.xlsx-T1_genes-Unnamed_2
Caption: but also on gene connections derived from pathway annotation, was then applied to the T**1**  Supplementary Data 1
Genes (376): SLC39A5 PCCA PLG GNG4 CABIN1 POFUT2 PAK1 ECHDC1 BCL10 F11 WASF2 CALR CDK2 GPAT2 SLC30A5 PRKAA1 PAK2 THBS1 FGA GNB2 THSD1 NFKBIA USP7 PRKCQ PLAU H1-2 HRAS B3GLCT NOD1 CASP8 PLA2G2A PDK2 MYBPC3 ADAM10 PAK4 CAMKK1 TP53 HIRA GNB3 PDK1 PRKAB1 MYL3 PTRH2 CASP10 PDK4 FAS ALDH6A1 CFH THEM4 G6PC3 C1R CSNK2A1 RARA MCCC1 PANK2 MCCC2 SLC11A2 ACADM ACSS1 MAPK14 CDKN1A ADAMTSL4 ACTG1 AKT3 MAP3K8 RELA LMNB1 ITK GNG8 F2 CD28 MAP2K4 PFN1 FKBP6 GRAP2 SEMA5A PLCG1 SERPING1 PDHB GNG7 TBKBP1 PPP1CA RIPK1 MOV10L1 ADAMTS10 KRAS SIKE1 TRADD C3 RB1 TICAM1 SPON2 NFKBIE ADAMTS19 CFLAR TAB1 TRAF3 HBEGF NCK1 GPD1 PDCD1 SERPINA5 ADAMTS1 SLC30A2 ADAMTS12 MAPK9 EIF2AK3 VCL ADIPOR2 TDRKH GNGT2 GNG3 PCK1 SRC SLC25A6 ARPC1B APOA1 ICOSLG DEFB4A ACO2 MAVS TNNC1 ARPC2 DEFB103B HSP90AA1 RXRB CD55 DDX3X PLA2G4D PPP1CB C2 ACAT1 MDH1 SLC30A1 SLC39A2 MCEE MYH6 MAPK3 SOCS3 ABAT ADAM17 CFD SLC39A6 SLC11A1 CFP ARPC1A PPP1CC NRAS FABP5 THSD4 TPM4 DEFB1 PDPK1 VAV3 C1QC SUCLG1 DLD APOE ADAMTSL2 ADAMTS18 ZAP70 TNFRSF1B MLYCD ITCH SLC5A6 EIF2S1 ARPC4 NFKBIB EIF2AK2 RICTOR GPD1L ADAMTS16 GNB1 ICOS C4BPA CD46 ADAMTSL5 ACAT2 HADHA SLC39A3 TAB2 MTOR CCNA2 UBN1 PDHX CDKN1B C1QB G6PC1 MDH2 RAF1 MAPK11 SUCLG2 LCP2 TNFRSF1A EIF2AK1 IRF3 PIN1 ARPC5L PVR PDZD11 TPM2 TRAF5 MAP3K14 TPM1 ARPC3 GNAI3 MAPK8 TRAF2 IKBKE H1-1 CFB CCR2 JMJD7-PLA2G4B TANK ACTB PCK2 SLC39A8 CSNK2B MLST8 PFN3 SLC2A1 SERPIND1 MAPK13 A2M TRAF1 PDHA1 AGPAT5 GNB4 TEC WASL H1-5 RARG CCNA1 MAP3K7 GNG2 ADIPOR1 PROS1 PRKAB2 WAS HSP90B1 PFN2 IKBKG CSNK2A2 SLC30A3 C4B BRAF PDK3 SPON1 CAMKK2 HLCS HENMT1 SLC30A6 PLA2G2F VAV2 EIF2AK4 PANK1 CDC42 PANK4 CRABP2 GPAM ADAMTS4 VAV1 GNB5 ADAMTS14 GNG13 CD86 ADAMTS17 ACACB C4BPB ADAMTS2 SBSPON TNF H1-4 TRAF6 AGRP NECTIN3 TPM3 SLC39A1 CSK PIWIL2 KLKB1 SLC30A8 ACO1 PAK6 LTA DLAT IRF7 NOD2 RIPK2 MASP2 SLC39A7 ADAMTS7 TRIB3 ADAMTS13 CCR6 MAPK1 IKBKB PRKAA2 GNG10 FADD PAK3 PRKAG2 SLC30A7 CXCR2 GPAT4 ACSS2 SLC2A4 GNAI2 ACTC1 MYL2 COASY ARAF SUCLA2 MMAA NCK2 AKT1 ADAMTS3 GNG5 AZI2 NPY STK11 SLC39A4 LYN ECHS1 TDRD12 CTLA4 ADAMTSL3 LEPR MAPKAP1 CD274 JAK2 CXCR1 SLC25A16 NFKB1 F12 PPCS ASF1A TDRD9 CCL5 H1-3 AKT2 ACACA CCNE1 NECTIN1 CD80 ADAMTSL1 TIGIT STAT3 F10 PROC HMGA1 EP400 SLC39A14 FGG THBS2 DRD2 PRKAG1 PPARD RXRA PPCDC G6PC2 TNNT2 MMUT GNAO1 MAP2K7 F13A1 CHUK ARPC5 CS ADAMTS9 PCCB IRS2 PANK3 C1S PC TBK1

Column: 41467_2019_14137_MOESM4_ESM.xlsx-T2_genes-Unnamed_2
Caption: but also on gene connections derived from pathway annotation, was then applied to the T**1**  Supplementary Data 1
Genes (1962): KDELR3 TUSC3 LPIN3 TRIM25 PRDX6 ARSD PARD6G SLC25A32 CALCR FXYD2 SEC61G FOSB MINK1 SPON1 ST3GAL4 TXNRD2 RHOG SLC25A5 FGR STT3A CHAT NR3C2 ADCY4 RUNX1 NT5C2 ATP6V0D1 UPP1 SLC12A2 ADIPOQ PPARA HMGA1 CTDNEP1 ST6GALNAC2 VEGFC IKBKE UBE2V1 RAC1 CDC26 JUP LIFR IL6ST ELOVL6 RAPGEF3 RGS9 TLR7 PTMA ALDH1A1 C1S BAD TNNT2 GSTZ1 SUMF2 GCHFR LTA4H PGM3 CDKN1B BMPR1A PIGP RASGRP4 STAT4 CAMK2G CFP CD55 NCOA1 RDH8 POLD1 CR1 RBPJL ACTB RPS6KB1 TNFRSF6B H1-2 ABCA4 MC5R LLGL1 SMAD3 UXS1 RPS6KA4 MEF2C SLC2A1 ACOT7 ATF4 RACK1 ST6GALNAC6 MAPK14 HES1 NMT1 PCNA MNX1 ALG10B ADRA1A NFKB2 TIRAP PRKAB1 GPC3 TLL1 FGF10 DAD1 HSD17B10 XDH PENK TLR4 FGA GLS DHDDS NFATC3 ATF2 GNS SCARF1 CD74 TYMS ADAMTS7 MYH10 ERBIN RELA ELANE KCNMA1 LIMK1 JAK3 HLA-DRA ABL2 CUL1 CYP2C19 PC CARD6 MMP14 KIR2DS2 AMOTL2 FFAR1 TOLLIP H1-3 ELMO2 FASN MC2R ALDOA ARPC3 ADAMTSL2 ASAH1 ACVR1B BGN STK36 COMT PDX1 PHGDH KLKB1 ALDH3A2 FOSL1 IL6 PSTK SULT1A1 ATP1A3 NXF1 NCOA4 MAT2B TNFAIP3 NOD1 C4B SERP1 NAGLU PRKCB MOGS GNAT1 ADAMTS18 MPI TBX21 SUMF1 BMPR1B GPAA1 MOB1A CTNNB1 SULT1A2 CCR5 PAX6 HCLS1 FPR2 MAX PLCG1 SEC61A2 IRF7 CD3E TIMP1 TPM1 RRAGA CYP2A13 ACSBG2 IAPP EPHB6 MAN2A1 TOMM40 SLC44A1 JUN GALC ANAPC11 FSHR POLE4 CABLES2 ITGB3 PRKCI CARD9 SLC35B2 GNG8 DYNC1LI2 CRK PPP2R1A PPP1CC ALDH7A1 SREBF1 SOD2 ITGB5 SLC26A1 CASP7 PDE1B ALG12 SUGT1 ACSL3 CDC23 GCGR IGF1R GUSB ARF6 RDH12 AHCY MUC7 RBPJ KLRC4 ITGA5 LRP8 CASP9 CHRM3 GET3 APP CDC25A BCO1 MAPKAP1 ERBB4 ATP1B4 PRKCD CTNNA3 PGS1 CREB3L2 FOXA3 AKT3 CCL13 SPHK1 PAK2 NXF3 ADI1 STK4 MMP11 PANK3 HADH IFNL1 PRKCA GUCY1A2 BIRC7 CCR2 PHYKPL TNIK ADAMTS10 CFB TLN1 INSM1 INPP5D MAPK3 CASP8 PIGW TRAF5 EIF4EBP1 PPCS DLG1 CXCR4 RAB7B STK26 LLGL2 CAMKK2 ACOT2 HLA-G IFNG PPIP5K2 LAMA3 PRKCG LTBP4 GBA1 STS NCF1 APPL1 UGT2B10 FARP2 SRSF9 SDC4 DIAPH3 MOS ST3GAL1 PPP2R5B FKBP14 SMPD4 ARSI HCFC1 RXRB MCFD2 CD163 IP6K2 PLPP3 UGT2A1 LTC4S YAP1 TIGIT RHOA GNG10 EEF2K NEU4 GNB4 IRF2 GNG7 PRKAB2 PRTN3 MYB PIGO ADAMTS9 SLC3A1 CREB3L4 GSS RICTOR SLC25A12 DDOST MAN1B1 GNAI3 PIGQ EPAS1 IGF2 CCL14 TXNIP SERPING1 PXN MAPK13 SRC PRDX3 ICAM1 GNA14 EFNB1 RALBP1 RPTOR LCK DDIT3 LTB PLG STAT3 PSME1 LOXL4 AVP ITCH LPIN1 CCL21 IMPDH2 LOXL3 RIGI HMGB1 IPPK DAAM1 AP2M1 AKR1A1 ACADVL PIK3CA BAX AZI2 MMGT1 MAN2A2 CRKL SPHK2 EIF2AK3 MBTPS1 CASP3 NRAS GSTO1 PLA2G4C CYCS BIRC3 MYL12A ANAPC4 ST3GAL3 LIF ADAMTSL4 ACSBG1 MMP1 SLC38A3 BRAF NFKBIE CPT1A PTGES3 CTTN LOXL1 MYLK2 SLC2A3 OPLAH STK11 GGPS1 CALML3 TSC1 VAV3 PTEN CCND1 ANAPC2 HP SPDYA ACTC1 ITGA4 ECHS1 GMPPB XBP1 PPP2CB CPT1B CCNA2 GNAL CFL2 PF4 LOXL2 ASAP3 ASNS KIF23 DNM1 IDI2 ACSL4 LIPE NFATC1 CTDSP2 HDC IFIH1 HSP90AB1 HACD2 APOL1 PIK3R2 ACP5 COL9A2 MUC2 VAV1 H1-4 IL22RA2 CBLB STAT2 CD247 PRKG1 RAF1 MEF2D MRS2 STXBP3 SPTLC2 ADCY3 CD177 MYO5B GPAT2 SPTAN1 MTHFR PIM2 SULT1C2 CYFIP1 FXYD4 INHBA SLC10A2 GNG5 SLC25A4 EIF2AK4 PANK1 PARVB ACTG1 DYNC1I2 CNDP1 SARS2 ARHGEF2 PRKAG2 ATF3 DHX58 MAPK11 SGSH PIGY IDO1 LPIN2 ITGB1 HSP90AA1 FABP6 DHX36 ADK INHBE PAX8 PIGL ERBB2 ADH4 PELI3 RAD50 RASSF1 PCBD1 FGD1 ITGA9 G6PC1 PHOSPHO1 PDE5A GK TRADD ASL CCL25 TAB2 FDPS CABIN1 IL2RB CYBB IL22 CD3D AKR1B1 LIMS2 GGT5 PTPMT1 RRAGC POLE MAN1C1 MDH2 ADAMTS17 GNG3 HYOU1 NEUROG3 DPM1 AKT1S1 HCK DRD2 COP1 CEBPB ACLY PIM1 HK3 MAP2K2 NNMT NAE1 IL12RB2 IL18RAP DBNL MLST8 PAPSS1 ATM NPHP4 TYMP STAT6 RXRA HK2 MDH1 ATG12 ATP1A4 DDX3X CD209 H1-1 PLD2 TNFRSF14 UMPS DRD1 TGFB3 CALML5 PRKCZ EPHB3 MVD TIAM1 ARFGAP1 CCND3 HLA-DMB TCF7L2 CR2 TNFRSF1B RFXAP CDK5 GM2A IRAK1 EIF2S1 KDSR SDR16C5 NUDT4 DGKE MYH14 PAX4 CTLA4 KCNJ11 CTNNA1 PGAM2 IRF5 APC DAAM2 TPP1 FASLG PRKAA1 MAML1 GUCY2D BMF CABLES1 PAH NR1H4 SKP1 PLK3 UAP1 ARPC1A ACSL1 AKT2 ZAP70 NOS3 MRAS HNMT TBKBP1 AOC1 ERBB3 CDS2 MAGED1 MAP3K7 TP73 CCND2 ARNT2 RIPK3 DOK1 EMD MAP3K2 IMPDH1 FPR3 PTPRM CCL5 MMP9 CCL26 CD28 GDA BBC3 CDKN2A CD226 PPP1R12A KIR2DL5A SGMS2 OLAH AQP2 GLB1 CCL28 VAV2 FAS HEBP1 IGF1 LEMD3 SRSF3 SLC7A1 NXF2 PLCG2 PML RAP1B CYP4F2 MIF ARPC5L NUDC ADAMTSL3 JUNB TMPO GCDH SLC44A4 SSR1 NFYA PDCD4 NLGN3 POLD3 SCTR FOS HDGF CCR7 CANX HSD17B12 DUSP9 CAMK2D ST6GALNAC4 ITPR2 CKS1B SLC7A5 KRAS RASA1 TAPBP BIRC2 HEXA ULK3 PCK1 C4BPB PIGS IFNAR1 PMM1 SRF EFNB2 ISG15 LAMC2 CXCL12 CCL24 IL4I1 ARHGEF26 DCN ALDH1A2 KIR2DL2 ILK RIPK2 COL9A1 ITGB8 CDKN1A NEDD4L FOXA2 JUND SRSF5 AP2A2 PKLR NECTIN1 MALT1 DNM2 HLA-DOA NBN PGR TPM3 PARD6A GBA2 CCNA1 DHRS4 HIBCH SLC1A2 CMA1 ACADSB CTSV CTSK EGLN3 IL10RB EIF4G1 AKAP5 TKFC IVD CCL3L3 ALOX15B BID JAK2 ALS2 CFLAR HLA-DRB4 HEXB RAB11A DHRS3 LDHA MUC20 SLC35B3 NECTIN3 CCR3 LHCGR IRF1 AKT1 WEE1 ETS2 BCKDHA ADAMTS2 GATA4 ALG8 ACOT4 MAD2L2 PARVA CYFIP2 AXIN1 TBK1 BBOX1 SUFU CALML6 ALG3 NR4A1 IRF3 IFNA6 PPP3CB FCGR3B ASIP PROCR CYP1A2 IDI1 CTSG CREB5 PRKAR2A CYP7A1 IQGAP2 CCRL2 PRKCQ CCL11 RHO TSPYL2 DYNC1H1 HMGCS1 CD8B DHX9 NRXN3 FAH GSK3A CARNS1 MYL2 BCL2L11 CXXC1 L1CAM CYP1B1 CCL19 ARRB2 ACSS2 ATF6 IRAK2 SYVN1 HES5 GSTO2 GUCY1A1 INS GMPR2 MAVS DGKQ CDK2 SDC2 NR5A2 CACNA1G CHEK1 SLC6A20 GAPDH CASP1 FYN PRDX1 CKS2 BCAR1 RALGDS ARSA CD46 SMPD2 SERPINE1 TP53 MCCC2 DVL3 ALK UGT1A6 PDE2A PSME3 DCTN1 CSNK2B IL18R1 HPRT1 MAP2K3 MAPKAPK3 SCARB1 HLA-DRB1 UGT1A8 IRS2 ABL1 CYP3A4 RDH11 CCL17 PRKACB CH25H HLA-C PLCB2 GUCA1B LDHB AGTR1 THBS2 KIR2DS4 ARSF AQP8 SRSF8 ARPC5 NANP ITGAV PLK1 IL20 CDK4 GCH1 MAPK8 SEC61A1 PKMYT1 E2F1 PIK3CG PSAP DPEP3 PLCB3 PLPP2 CFL1 GLB1L PTPN11 EP400 PIK3CB BCKDHB TAB1 P2RY2 ALDH1B1 GLS2 TXNRD1 SLC38A1 PIGC PLA2G4D VIM SLC6A8 BMPR2 B4GALNT1 SH2B2 ADH1C ALG13 TNNC1 CYLD PPP2R2D MAD1L1 MAPK7 TST NLGN1 PPP3R1 TICAM1 DDX11 NFYC ALG11 ENSA GRB2 MUC6 HRAS CACNA1C TGFB1 AMD1 SEC63 NR1H3 GPX1 PLD1 PMM2 KCNMB3 DNAJC3 DGKG HLA-DPB1 NCKAP1L CD3G MGLL CASP10 SQSTM1 PTPRJ ERN1 TATDN2 DUSP1 HLA-DQA1 GPI IL10RA RASSF5 QDPR RAC2 NOS1 WAS ENPP1 HLA-DQA2 GAS2 CACNA1D IL1R2 PRKCE AP2A1 PIK3R1 FLT4 UCK1 CALCA DSCAM CYP4A11 SLC19A1 ASF1A SCNN1A EDEM1 CKMT2 DYNC1I1 DGKI LMNB1 KCNMB2 TRAF6 PPIF PPP2CA GNB2 S100A12 CALM3 CYP4F8 PCOLCE DEGS1 SEPSECS RPS6KA1 GNA15 ELK1 KCNMB1 LMNA TSC2 STAT5A C3 GGT1 SLC7A7 SPI1 CDK6 RFXANK GMPS SLC3A2 NCR3 CTSD UGT2B11 PAK1 SNAI2 RUNX1T1 AMPD2 IRF9 GANAB E2F2 ST8SIA5 TNC LHB GNE CD86 GUCY1B1 CREB3 GRIN2D GFPT1 CYP4B1 PRKAG1 MICB MUC1 SRSF4 GNAS PSEN2 STING1 ALOX12B MYH6 HBA2 NFKBIB PRXL2B CCKBR PDCD1 CNGB1 POLD4 IFNA21 GNG2 EIF4B MAD2L1 STAT5B CDK1 HMGCS2 NIPAL2 GPX4 EDEM2 PANK2 RPN2 ICAM3 ALPP SLC6A6 MAP4K4 APOA1 RPE MICA CTSS ULBP2 CPT1C PDZD11 ACVR2B CHKA GNAQ ARPP19 SRPK1 C4BPA SPR LIMK2 ACAT2 MAT1A MAML3 CD8A YIF1A IRAK4 ZMPSTE24 ATF1 EFNB3 ICOS PELI1 TYROBP ACSL5 DFFB SLC24A1 ARSK PIGB CDC25C C2 DAPK3 GRIN1 LOX PGK1 GNG4 NCR1 DLST ABCC3 RORC ROCK1 HSP90B1 SLC46A1 GRIN2C JMJD7-PLA2G4B RELB SLC1A5 ADM2 LEMD2 GPAM ADAMTS16 CCL4 SLC25A16 DMD PLCE1 ACY1 IFNA2 PRKACA PRKAR2B VDAC3 IFNL2 TBPL1 ARAF ADAMTS13 CSNK2A2 H1-5 PRKACG HSD17B1 PDIA5 HPD SEC62 PDE1A CD244 IFNGR2 NOD2 HSPB1 ATP1A1 DGKH TFG NUP98 RHOQ ALDH1A3 PNP CERS6 AIM2 CPTP ELK4 RPS27A GZMB LTBR ADH5 CDC37 KCNC2 STAT1 SLC7A6 DHFR2 DVL2 GPAT4 RFK YES1 MAP3K4 OPRK1 ENO3 HNF1A CCNE1 MAN1A1 ALPI SEC31A XYLB BAK1 ALDOC LDHC ANAPC1 GSK3B NANS AP2S1 MTOR G6PC2 VDAC1 BCAT2 GNB1 SLC44A2 PLA2G4F LIMS1 PDE9A PIGV FBXW11 TPR GRIA2 ACOT1 APBB1 AP2B1 PTPN6 HSPH1 PIGA ACACB TPI1 IFNLR1 DPM3 VEGFA BST1 ITPA DERL1 NLRP3 FOXP3 TRAPPC4 ATF6B CKB SGPL1 CAMK2A ADAMTS1 BCL10 ITPK1 BIRC5 MYL3 NKX6-1 HMGCR CASK CFH EP300 AASS ADCY1 ALDH6A1 SLAMF1 PATJ RPS6KA5 ONECUT1 POLD2 GNAI2 RALA FERMT3 TLR9 CYBA SOCS1 IL5 DHDH MAN1A2 CREM SMAD2 ACKR4 ARNT ARSB ACVR2A UNC5B CASP6 DPEP2 PIGH ALG1 LEF1 SMURF2 NADSYN1 PGAM1 ADAMTS14 LSP1 ADRB2 DCXR MUC4 JAK1 VASP DPYS GGT6 FN1 DPAGT1 ITGAX KYAT1 XIAP SLC38A5 ALOX12 GPT CACNA1E HLA-F SGPP2 DYNLL1 RFX5 DNLZ PRDX5 SBSPON CREB3L3 CD44 GOT2 TAB3 TCF3 PYCARD EZR MAML2 NGFR IKBKB DAGLB IL22RA1 CD4 NOS2 IL1R1 SERPINA5 NEFM WWTR1 ALOX5AP GAST HBA1 ANAPC13 GNA13 GGT7 GPX2 RAB5A ULBP3 TPSAB1 POMC HGD SMO ATG5 HK1 EML4 OGDH KLRC3 PRKAR1A SLC6A19 TBXA2R PPP1CA CNTNAP2 DGKZ CERS4 GNB3 ACIN1 DNAJB11 LCP2 FGG SGK1 NIPA2 ALPG RAB23 APRT KIF20A IDS RAC3 WIPI1 TNFRSF11A TPM2 DAG1 DSG2 CNDP2 THBS1 ACTN1 PRSS3 CDKN2B TNF BRK1 ELOVL5 PLPP1 ST6GALNAC5 PVR SRSF2 CCR9 ACVR1 PLCB4 PLEC AMPD3 ELOVL1 ADIPOR1 CDO1 CCL23 TRAF1 ITGAM ADH6 MAP3K1 MDM2 ARSL PSAT1 SRSF7 PTPRC IQGAP3 CLTB MYD88 RRAS2 ADRA1B EXTL3 EIF4E DSPP GSR PPT2 UBB GOT1 SOS1 CKMT1A GRIA4 ABI2 DAXX CREB3L1 DCK SHC3 PIGG PPP3CC CCR4 VTN WASL IL24 NODAL MAT2A TNFRSF1A BCAT1 RALB CRLS1 HTRA2 SMPD1 CALM1 CCL7 PCCB MYL4 CTH TANK FNTA LTBP3 POLE2 KIR3DL1 PDPK1 IFNA5 PDGFB ROCK2 SLC25A6 WASF2 CD80 RAMP1 POLE3 THSD4 GSTP1 RPS6KB2 GNPNAT1 CREBBP MLEC MMP15 SLC25A1 CCNB1 HADHB GAMT RILP SMAD9 OPRD1 ACVR1C CLTC SRSF1 CTSB IKBKG TRAT1 ADAMTS3 UNC5A F2 CHUK ACHE SLC44A3 NOTCH2 UBN1 CREB1 FCER1G FGD3 MGAT1 ZEB2 LATS1 SLC33A1 CLEC4M IFNA4 PAK6 UBA52 G6PC3 SKP2 MUC5B CFD NTN1 TBP PLCB1 CHRM5 DNAJB9 ACACA ASAP1 DBT ALDH2 TPH1 PIP5K1A KIR3DL2 RAE1 DMP1 MAP3K5 HIRA COL15A1 FCGR2A SHC2 ADAMTS19 CRTC2 MAPK1 POFUT2 MAP2K7 ADCY2 PPP1CB UPP2 NUDT10 IL12RB1 PIGF PIGX UGT2B7 UGDH CCR1 MAFA IL23R SPTLC1 DVL1 RGS3 ADRB3 TRAF4 EDEM3 NFKB1 PROS1 GLA ENO2 TFDP1 SOD1 F11R JAM3 DOCK2 MBTPS2 HNF1B ADM UBE2D2 MEF2A GAB2 ULK2 EIF2AK2 AVPR2 IL4R HTR2B GMPPA ELMO1 TYR PDE3B ITGB2 NEFH MPDU1 TXN NPL CNEP1R1 FTCD ADRA1D DOLPP1 ADCY9 FOSL2 KLHDC3 SULT4A1 HACD1 CERS2 FOXO4 RHEB PRKAA2 LTA IRAK3 SEC61B ADAMTSL1 SHC1 MYC GPLD1 PIGU ST3GAL2 CBS ELOVL3 HKDC1 PANK4 RAPGEF1 NXT1 RPS6KA6 MAP2K1 ADA GATA3 NPPB RSAD2 CD274 ST8SIA1 PLA2G6 RPS6 OPRM1 GCLC NFYB RAP1A AMPD1 SAV1 DCTD PROC NFATC2 SRPRB KLRC1 C1QB GMPR CARD11 GUCA1A ANAPC7 E2F3 ALG6 THSD1 COL18A1 TNFSF14 IQGAP1 MYH9 ITGB7 PARD3 NCF4 NT5C1A CNGA1 DLD CALR B3GLCT TRAF2 IL2RG ATP1B3 PIP5K1C ENPP7 CTSL AGER CD38 MGST3 ALDH9A1 MC3R NEU1 ADIPOR2 HLA-DMA HSPA5 NFKBIA APC2 IL6R HADHA ACKR2 DSG1 DGKD EXOC7 TSHB GRIA3 EPHB4 GNAO1 AMOTL1 LYN SHC4 ADAMTSL5 PKM DPM2 COL14A1 SLC5A6 PRKCSH HLA-DQB1 SLC36A1 NOX3 DPEP1 CCDC6 ADCY7 PRSS2 NIPA1 TPM4 HCST ATP1B2 AHCYL1 ADD1 TGFBR2 HLA-DOB SOS2 IL1A GRIN3B HPGDS IFNB1 MAP2K4 CBL DHFR ICOSLG CLTCL1 MVK CDC16 SLC38A2 F2RL2 ARHGEF6 CUL7 TRIP6 TPMT NADK NEFL SPTLC3 CAV1 BCAN ARPC2 LAMB3 MRC2 PNMT GGCT NLRP4 NPR1 RAB7A POU2F3 A2M ARPC1B ITGA2B ALPL IL21R VCAM1 SLC17A5 ODC1 PIK3CD ANAPC10 MAMLD1 ADAMTS12 MYL12B PMAIP1 PPCDC PIGK ARPC4 BMP1 CERK ACAA2 ITPR3 ABCC8 NUDT3 APAF1 HNF4A SRPRA PLA2R1 GNRHR YWHAB PDIA3 HCFC2 KLRD1 MTHFD1 ITPR1 SORD F2RL3 MYLK DTX4 MRE11 HLA-E CYP1A1 ULBP1 MGAT2 NPR2 MAP3K14 PSEN1 BDKRB2 PPT1 GNG13 HIF1A TK1 ST6GAL1 MAP2K6 RDH10 ANAPC5 DYNLL2 TLL2 RASGRP1 FGFR1 CDC27 HBB FMOD KDR PELI2 CDC42 KSR1 PCCA RDH14 FLAD1 FHL2 ACAD8 APOE ZBP1 ZBTB16 MAPK9 MGST2 NCF2 PDIA6 CAMKK1 RASGRP2 TCF7 ENO1 KLRK1 C1QC PIGT PPP3R2 CAMK2B ST3GAL5 B3GALT4 NTRK1 TNFRSF10B SRSF6 SOCS3 CGAS SNAI1 NCK2 BTRC ARRB1 EIF2AK1 HLA-B NLGN2 PAK4 PDE3A IL21 CHRM1 SCNN1G ABCC1 IDUA PRKAR1B ARSG ALG9 ICAM2 SH2D1A ACER1 IL23A NUDT11 CSNK2A1 FCGR3A FOXO1 DFFA USP7 KIR2DS1 CALM2 HGF HIBADH NCOA2 KIR3DL3 TYK2 KCNJ1 EGLN1 PCK2 CEBPG SMPD3 MAGT1 HLCS COASY UGP2 HERPUD1 ITGB4 BUB1 SLC25A13 CCL3 ADAMTS4 MASTL NCAM1 GOSR2 CLTA MAPKAPK2 SEMA5A LMAN1 MECR DOLK GZMA SLC2A4 GCK RARA TOMM40L CYP3A5 NT5C3A CACNA1B RPS6KA2 TRAF3 SHMT1 C3AR1 KLK2 NIPAL3 CCS TRIP10 RFT1 GAB1 ULK1 UBE2N BAIAP2 PIK3R3 RRAS HLA-DRB5 GRAP2 SLC1A4 GNRH1 EPHX2 HLA-DRB3 PTS MAP3K3 MPST FZR1 PPP2R1B GNB5 HLA-A DYNC1LI1 ATP1B1 IP6K1 TESK1 PSPH RNF125 TECR MCCC1 CGA PMVK GNA11 RSU1 AXIN2 GCLM ETS1 IPMK TAT RDH16 LEPR DAPK2 MAP3K8 TJP2 SPON2 MUC17 FOXO3 RIPK1 SLC7A3 PRKX MOB1B GNGT2 PAK3 PPP3CA VDAC2 BCL2 IL1RAP AUH FNTB CISH SCNN1B CACNA1A UGT2B17 CYP2J2 GLYCTK NT5C KIR2DL4 GFPT2 CIITA TXN2 CHKB IFNGR1 CERS5 DGKA CDC25B DPYD UCK2 MC1R LAT TPO C1R ZBTB17 C1QBP STX4 WFS1 EPHB2 CTNND1 MYBPC3 RPN1 ALG5 KLRC2 BCL2L1 RAB11FIP2 ANXA1 PRDX2 PSME2 SMURF1 FADD CRYL1 MS4A2 ACAT1 PIK3R5 BCAP31 RAMP3 PTK2 GNRH2 CTSA RPS6KA3 HPGD HLA-DPA1 CHEK2 GSN MMP19 LATS2 CNTN2 COL9A3 TPH2 ITGAL BMP4 CD14 BORCS8-MEF2B RCE1 FBP1 INHBC TH KCNB1 MET PREB IL10 EGLN2 RB1 FPGS
